Paper: PMC13683661
Gene lists read by software from the paper's tables and supplementary files (Rummagene). Names were converted to human gene symbols, whatever the organism studied; row order is not kept.

Column: Table1.xlsx-Supplementary_Table_1-Supplementary_Table_1_Summary_of_ARGs
Genes (353): BCL2L1 RAB1A HIF1A TFEB TRIM13 STBD1 IL24 SPHK1 TRIM28 RPS6KB1 SNX7 BSN ATG16L1 TP73 PRKDC SNAP29 PELP1 NBR1 SEC23A HSP90AA1 RUBCN BCAS3 MAPK3 RAB13 TP53 WDR41 TBK1 TSG101 EI24 ULK3 AURKA PTEN DAPK2 ERN1 ANXA7 FBXO32 DRAM1 RAB39B LRRK2 TAB3 TRAP1 HSP90AB1 IRGM VMP1 FOXO1 DIRAS3 HAX1 RGS19 USP10 ATG9B RAB1B UBQLN4 DAP XBP1 PPP1R15A CLOCK MYC LPIN1 STING1 RPS6KB2 CCR2 TIGAR GFAP IFNG ATG2B FUNDC1 GSK3B DENND3 SESN2 VPS11 CXCR4 ATG9A ABL2 CAPN2 CASP8 BNIP3L MAP1LC3B2 TBC1D7 CASP1 LRSAM1 AKT1 TRAF6 CAMKK2 BNIP1 NKX2-3 EIF2S1 SEC16A TECPR1 MTCL2 TRAF3 KAT8 CDK5 ULK2 ATG7 ULK1 BAG1 DNAJB1 ELAPOR1 RAB8A KEAP1 TECPR2 SNCAIP SIRT1 RAB12 SESN1 EIF2AK2 DAPK3 PEX14 PTPN2 STIM1 PEX3 EPG5 RRAGA PRKAR1A CALCOCO2 CASP3 RAB24 STX7 GAPDH ZFYVE1 PIK3R4 ATF6 RAB33B FKBP1A DNAJB9 ATG4C TRIM5 LAMP1 AMBRA1 BAX OPTN EPAS1 STK26 DNM1L CDKN1A NRBF2 BECN1 SNX10 TMEM74 ARNT TTR CLEC16A EPHB2 RUFY4 HMGB1 RB1CC1 HSPA8 PIK3C2A FBXO7 TRIM17 TBC1D14 MAPK15 RYR1 MEFV ATG13 TMEM150B DYNLT1 HGS CCL2 RAB25 BIRC5 TRIM16 RUBCNL ARSB RAB5A CAPN10 ZKSCAN3 GABARAPL1 TNFSF10 ASIC1 MAP1LC3B CHMP2B TSC1 ATG5 SREBF1 CASP4 CTSD MAGEA3 BCL2 WDR45 MAP1S ATG16L2 CAPNS1 TP53INP1 GOPC ATG4B SMCR8 RPTOR VDAC1 RAF1 DCN C9orf72 TEX264 CDKN1B DDIT3 CHMP4B CAPN1 RAB23 RB1 ATF4 P4HB NR1D1 HS1BP3 RELB PRKAA2 PARP1 NPC1 MTMR3 RAB9A FADD RICTOR SQSTM1 WIPI1 FOXO3 PIK3CA ALDH1A3 RRAGB CISD2 STAT3 MTOR ATG14 GLIPR2 ATG10 EDEM1 FYCO1 PRKAA1 NLRP3 RHEB MAPK9 GABARAP SERPINA1 HSPB8 MAPK10 KCNB1 STUB1 MAPK8 STX17 USP36 TP63 MAPK1 ATG2A SNRPE VTI1B DAPK1 EIF4G1 ATIC PLEKHM1 ST13 BNIP3 NLRC4 ERBB2 GAA CDKN2A CCNY RAB32 DEPP1 SNCA STX8 KDR BAG3 NRG1 CAMK2A SIRT3 PLEKHM2 SIRT2 KAT5 MCL1 ELAPOR2 PIP4K2A USP33 DRAM2 SCOC MTDH VCP SNRPD1 WIPI2 CHMP2A LAMP2 BECN2 ATG3 ATG4D EEF2K UBQLN2 EIF2AK3 TSC2 MAP1LC3A ARSA FAS MUL1 EVA1A GRID1 SNX18 PIM2 BAK1 GNAI3 PRKCB CLU APOL1 SH3GLB1 MFN2 HDAC6 RAB7A NEDD4 PRKN SEC16B PIK3C3 PLEKHF1 FIS1 PGK1 ATG4A UVRAG CLN3 PDPK1 GRID2 PRKCD BDNF STK11 DRD3 SEC23B PSEN1 DAB2IP TMEM41B GABARAPL2 TAX1BP1 C19orf12 HSPA5 MAPT RCAN1 PRKCQ PRKAB1 ATG12 PAQR3 TBC1D5 ITPR1 VAMP8 ATG101 HMOX1 MAP1LC3C MLST8 CANX SPNS1 HDAC1 TM9SF1 TP53INP2 PINK1 ATP13A2 BOK RAB8B UBQLN1 WDFY3 ATP6V0C CTSB GATA4

Column: Table2.xlsx-Lactylated_proteins-Supplementary_Table_2_Summary_of_LRGs
Genes (314): SRRM1 SARNP HMGN2 NCDN H1-5 RALYL ZC3H18 SATB1 ALDH1A1 EIF4H EIF3J HNRNPU GFAP CSRP1 ALB GAPDH LGALS1 CALM1 NOLC1 PABPC1 RBM10 PRAM1 S100A6 MAGOH CNN3 RBMX PKM DDX41 C19orf53 CHERP PTMA LRPPRC TSSC4 NUCLEOLIN VIM TRIM28 ECHDC1 HDGF H2BC13 SNRPA1 DDX3X DDX39B NHLRC2 FLYWCH2 H2AX TPM4 ADAR ARID3A RPS23 STMN1 RFC1 PCNP HDAC2 HEXIM1 HNRNPA1 ZNF280C CDV3 HNRNPK PPP1R2B PDLIM1 SUB1 SMARCA5 RSL1D1 BZW2 CFDP1 DFFA GTF2I PCBP1 MBP PPP1CB ARID3B RBM17 MAPRE1 BTF3 RIMS1 DDX18 TMA7 DHX9 PPM1G PCBP2 DDX5 SUMO2 H2BC12 ACIN1 GIGYF2 G6PD XRCC4 PARP1 SAFB MNDA NOC3L RPL22 ARPP19 H4C1 CBR1 PPIA PGK1 NONO MAP2K4 THRAP3 PRDX1 EIF4G2 FABP5 H2BC9 CALR YLPM1 PHC3 IARS2 RPL13 BOLA2 LEMD3 PRPF6 HNRNPD FAM50A IRF2BP2 H2BC14 CDC5L MPHOSPH6 CALML5 HSDL2 SSB EIF4G1 PABPN1 H2AJ KIF2C H2BC3 RFC4 RECQL IFI16 U2AF2 WDR33 HMGA1 DDX39A BZW1 ZMYM3 DDX17 SMC3 GATAD2A ALYREF HSPE1 PHF6 PSME3IP1 LCP1 BCLAF1 S100A4 BRD4 HDGFL2 SRP14 ILF3 VARS1 GATAD2B RANBP2 H2BC26 PRKDC CALD1 NEFL NUDT5 JPT1 EAF1 PSMC1 WBP11 H2AZ1 TKT MDC1 PRCC CWC15 KRT10 MYH13 RAN HCFC1 CBX3 H3C15 LAP3 HMGN1 CEBPZ MTA2 DECR1 LDHB ZNFX1 MBD2 RCC2 HLTF HMGN3 JMJD1C SRRM2 TMSB4X HMGN4 SPR PES1 HNRNPM CBX5 RBM25 RPA1 TERF2 DHX16 SFPQ H2BC5 SMARCC1 PAK2 WAS DDX42 POLDIP3 PTBP1 PCMT1 UBE2M HNRNPF PFKP NOP2 KHSRP NPM1 H1-3 ENSA EEF2 EDF1 SOD1 PFKM EHMT2 RB1 ARID1A RRP1B XPO5 SMARCC2 PSMA7 FKBP3 CDYL IK MSN KRT1 FUBP1 NUDT21 ALDOB RPL5 RPL24 ILF2 WIZ NUP133 CNN2 UPF1 EEF1G ADNP MKI67 ACAT2 NSUN2 ENO1 ZNF207 DDX46 MTA1 RBM14 RBM39 SET AHNAK RPL14 TRIR PDAP1 ZYX EEF1A1 ZNF706 CACYBP NUCKS1 LSP1 H1-2 ZC3H4 TCOF1 H2AZ2 CCT5 PFN1 H3-3A HDAC1 SF3A1 THUMPD1 GTF2F1 CHD4 U2SURP ALDOA H2BC21 RPS27A PPP1CC CRABP2 S100A11 RACGAP1 HNRNPC RPL29 MAGOHB ZRANB2 EMG1 IKZF1 CSRP2 DDX21 DHRS7 H2BC15 KHDRBS1 CD2BP2 HMGB1 TPR ARGLU1 PPIL4 SH3GL1 H2BC18 HNRNPL HNRNPH1 JPT2 EIF3D TOP2B TP53 NUP50 THOC2 CCNA2 COPS4 TMPO UBE2E1 H2BC17 H3C1 SF3B1 RPS11

Column: Table2.xlsx-Lactylase_and_delactylases-Unnamed_1
Genes (6): HDAC2 SIRT1 SIRT3 SIRT2 HDAC3 HDAC1

Column: Table3.xlsx-DE-ATGs-Unnamed_1
Genes (121): RELB VAMP8 VMP1 TRAP1 FUNDC1 BOK TP53INP1 HIF1A CASP4 ATG4C ATG3 CLU MCL1 HAX1 KEAP1 NRBF2 ERN1 SPNS1 PEX3 NLRP3 TP53 RAB5A ATG4A DRAM1 CDKN1A MTMR3 NKX2-3 ARSB C9orf72 STAT3 CAPN2 PRKDC CTSB TRIM16 CCR2 LRRK2 WDFY3 ATG2A PIP4K2A CXCR4 MAP1LC3B SESN1 MAP1LC3A SPHK1 PPP1R15A ABL2 TRAF6 HSPA5 GOPC ATG9A EPAS1 KDR DDIT3 DAPK2 RB1CC1 USP33 ZKSCAN3 IL24 TNFSF10 RAB32 SNCA ATG9B DNAJB1 TRIM5 FOXO3 DCN ATIC PRKCD SERPINA1 HDAC1 PGK1 FYCO1 PIK3R4 SNRPE GRID2 PRKAA1 SESN2 ATF6 PARP1 MYC ULK1 SCOC UBQLN4 DYNLT1 BNIP3 BNIP3L FADD TP53INP2 HMOX1 PLEKHM2 CTSD MAP1LC3B2 OPTN BCL2 NBR1 RAB1A MEFV APOL1 GAA DIRAS3 TBC1D14 CCL2 C19orf12 SNAP29 RRAGA DAPK1 DENND3 CLOCK TEX264 ST13 TBC1D5 GABARAPL1 DAPK3 SIRT2 CAPN10 PEX14 ATP6V0C GSK3B ATG7 FIS1 SNX18

Column: Table3.xlsx-DE-LRGs-Unnamed_1
Genes (114): NSUN2 VARS1 DDX5 MNDA DECR1 CRABP2 LDHB RRP1B NOLC1 ZRANB2 GTF2F1 ALDH1A1 TCOF1 MBP UBE2E1 NUDT21 PARP1 MAGOHB PGK1 RAN NUP133 ARPP19 RBM14 RBM39 AHNAK CALD1 NOC3L GTF2I PRDX1 PAK2 SIRT2 CBX3 RPA1 H2BC21 H2BC12 PPIA DDX42 EIF4H RPS23 NEFL GATAD2B DDX46 TP53 CALML5 TMPO NONO HDAC1 THRAP3 EIF3J RSL1D1 DHRS7 RPS27A CDYL SATB1 DDX17 EIF3D RANBP2 PRKDC GIGYF2 CCT5 RECQL HNRNPF PRPF6 NPM1 PRAM1 CFDP1 PFKM EEF1A1 C19orf53 HCFC1 EDF1 HLTF CALM1 PCBP2 TOP2B TERF2 DHX16 ECHDC1 IFI16 DDX3X ZNF207 PPIL4 HMGN3 JMJD1C PCMT1 DDX21 NUDT5 CEBPZ ZNF280C NUCKS1 ZMYM3 ZC3H4 HMGN4 NHLRC2 G6PD IARS2 SSB PHC3 RPL29 HSPE1 FKBP3 SPR PHF6 SRP14 DDX18 EMG1 IKZF1 DFFA TKT IRF2BP2 PFN1 WBP11 CBR1 SH3GL1
